Source: Rummagene, which extracts columns of genes from supplementary tables. Genes are given as human symbols even where the study used another organism, and not in the table's order.

Genes (17): PDGFA, RAPGEF4, PLPP3, GRM4, ADCY8, SPHK1, PRKCA, AGTR1, KITLG, PLD1, LPAR3, PLPP2, PLCB1, RAPGEF3, AGPAT3, PLCG2, PDGFC
Column: pone.0318740.s004.xlsx-Phospholipase_D_related_genes-Phospholipase_D_signal_pathway_related_genes_in_upregulated_file

Genes (489): COL12A1, SALL1, ARNT2, TDRD3, HIPK2, WLS, PLBD1, TOR1B, ADISSP, PTPN6, DMKN, CAMK4, PERP, HECA, AOPEP, RTN4RL2, CACNB4, FGF10, HS6ST2, CRIP2, TP53INP2, TNFRSF21, ANTXR1, ITPR3, IGSF9B, NPTX2, DNAJC12, TMEM79, GNAI1, SLC4A4, CISH, COL3A1, HSF2, CD9, ITPR2, WASHC5, VDR, SPMIP4, DYNC2H1, SPATA20, FRMD8, ZNF704, DOK6, NSMAF, IL6R, DDRGK1, CDC50A, AMIGO2, SRGAP1, SLC4A11, HTR1F, CTH, ZFP91, GALC, LURAP1L, P4HA2, CHMP4C, TBC1D30, ERBB3, MTMR11, SIRT1, GPRASP2, PREX1, CBLN2, SLC27A2, JAK1, SSH3, SLC39A4, CFHR1, SLC30A1, NTN1, TMSB4X, RCN3, CARMIL1, HOXC10, C1QL4, SLC35E4, MSRA, DCAF4, CORO6, PDGFA, ARHGEF3, PRKCA, ATP1B1, LAMC3, CYBRD1, MOK, EGR2, PLP2, PTGES, TMEM51, CHST11, DTX4, PAG1, MCOLN3, BMAL2, AGPAT3, TTYH2, KCNIP3, GRK5, FBN1, MMP10, ZNF892, RBMS3, TSPAN13, FZD8, CPT1A, SYN2, GABPB2, MANEAL, ACTR5, AGO2, ABHD15, PMP22, GPR137B, RLIG1, LPAR3, LMX1B, ANKRD18A, GALNT18, SCD5, KRT18, ADORA2B, GABRA5, SOX8, CACHD1, ITPKB, GLDC, LRRCC1, RUNX3, F12, CCNE2, SPRYD3, FAM9C, ADGRG6, GNAL, MAMSTR, DLK2, DNAJC6, MFSD2A, CFAP263, EOMES, CABLES1, GOLGA1, C1D, ZNF367, CXCL16, SPHK1, SEPTIN3, DUSP9, PODXL2, CTSH, LRRTM3, TMEM98, NNT, MCOLN2, ASPHD2, BMP7, ZYG11A, TAGLN2, UNC13C, WNT10B, ALPL, FAS, VEGFC, MAP3K6, AKAP19, NKX2-5, OSTF1, LEMD3, GPRC5B, MICAL2, IL1R1, TMEM26, TSPAN9, SLC41A2, TNFRSF19, GASK1B, ABRACL, PLIN2, FABP5, TUBB2A, PDGFC, KAZN, ELF4, HTRA1, LRRC7, PAPSS2, STOX2, MCUB, ABLIM1, DCLK2, LARGE2, AZI2, HSPA4L, DUSP6, SGMS2, EML6, PLAAT3, NAV1, PCDH10, ITGA6, TYRP1, PPIC, EGR1, RIPK2, TMEM38A, TMEM52, MTSS1, GRIN2B, ANGPT1, CADM2, GATA2, SLC24A4, OSGIN2, ADD2, TLE2, MEOX2, TEC, TXNIP, LINGO1, PFKP, NPAS2, TBR1, AHNAK, NAAA, PIERCE2, NUMBL, MEIOC, KLHL29, PLXND1, ETS2, SYCP2, EPHB2, BACE2, DUSP2, CHST15, OGFRL1, GGH, IMPDH1, MOCOS, ALCAM, SSH2, MCC, DEF6, RASSF2, DDN, PRNP, VASH2, VGLL3, AKAP12, SH3RF3, SHTN1, TDRD7, EPHA8, LRATD2, PDLIM1, CTSA, NFATC1, SLC2A6, CTSZ, EPHA6, HSD3B7, FDX1, STEAP3, NR2C2AP, HEBP2, PCOLCE2, KCNG3, RELL1, PCDH17, KIFC2, SLC9A7, TOP1MT, ROR2, CD70, APOBEC3B, ARL4A, WIF1, KANK1, IRAK4, SACS, PLA2G3, IGFBP6, SEMA3D, SFMBT2, IL17RD, SYTL2, KITLG, SDK2, FXYD5, IL27RA, GALNT16, TAOK3, SH3KBP1, PYGL, CXADR, MDFIC, KLF7, SMOX, JAG2, CNRIP1, NFIB, MMP16, CC2D2A, SUGCT, EPB41L4B, NECTIN1, CACNA1H, HERC5, IGDCC4, CRYBG3, SPCS3, LDOC1, EEF1A2, PRPH2, GPR176, CDO1, TMCO4, ACSS1, PODXL, SLC39A11, PPP2R2C, PRPS2, CDC25B, PTPN3, RTKN2, HPCAL4, MMP3, ARHGAP26, TANK, GLMP, AHCY, ZBTB41, KCNK6, MMP1, MYO6, RNF24, PLEKHF2, CCPG1, PRKD1, MRAP2, TMEM64, GPC4, DENND1B, SEL1L3, COL11A1, GJA3, TMX4, FAM114A1, CD36, MAP9, CITED2, AIF1L, NIBAN1, ZDHHC23, CTNND1, POU1F1, TLE1, SYPL2, ST3GAL1, TFR2, CD55, ANKMY2, COL23A1, RAB9A, KDELR3, WDR72, MORC4, ADGRB1, FSTL3, ACSL1, TPD52, DKK1, HSPB1, FAM111A, SMARCD3, UBE2Q2, STOM, CRACR2B, SPAG1, COL27A1, RTTN, PCDH18, AK4, LHX6, TTLL7, FAM111B, SNX16, NOA1, TCIRG1, SFXN3, ARRDC2, GPD1L, KIF7, ATP8B3, KCNG1, MDK, ITPA, HIVEP3, TGFB3, NFATC2, LIPA, CLMN, NR2F2, DOP1B, PUS7L, LRRK1, RAB27A, PTPN21, IGFBP4, MAP3K5, DPYSL3, CYP27B1, CNTF, DECR1, SEMA3C, ANKRD13B, SAT1, MYORG, VPS16, NCOA3, PAPPA, CDC42EP3, UBASH3B, NT5C2, FERMT1, DKK2, MATK, PMAIP1, CNNM2, MAP3K15, SHISA4, MEOX1, RMDN2, KAT2B, MYO5A, SMAGP, GALNT14, LPXN, POU6F1, UNC93B1, CHD5, PLK2, MAP2K3, RNF125, PALM2AKAP2, TBC1D20, ATP10A, ANKH, FILIP1, PTGER3, SERINC5, ANKRD34B, KCNC4, TAF4B, GUCY1B1, KHDRBS3, SMYD3, DBNDD2, DOCK5, MOCS1, CA13, ATP2A3, CA12, CCDC74A, KCNH3, TIMP1, PLEKHN1, SPATA13, TP73, NPAS1, DYNLT3, TTC39C, GUCY1A1, SOX7, MMP12, FAM20C, ITPR1, SLC22A31, BOP1, ARG2, INHBA, ZC3H12C, KIF26A, CSPG5, CHST6, CABYR, SOSTDC1
Column: pone.0318740.s004.xlsx-upregulated_Base_Mean_50-Gene_ID

Genes (489): RCN3, PFKP, KAT2B, MAP2K3, HEBP2, CDC42EP3, DUSP2, DDN, LRRTM3, DKK2, CTSZ, DOP1B, GALNT16, RIPK2, CHST6, ARNT2, SOSTDC1, TTLL7, KITLG, ITPKB, ATP2A3, NR2C2AP, PAG1, GALNT18, GATA2, SLC41A2, RTN4RL2, TBC1D20, SPATA20, MICAL2, MAP3K15, SLC27A2, TSPAN9, AGPAT3, PMP22, SPMIP4, NOA1, MMP16, AHCY, MAMSTR, TNFRSF19, TAF4B, PRNP, SMYD3, LURAP1L, PCDH10, CADM2, FAM9C, SLC30A1, ABLIM1, TP73, CACNA1H, TAOK3, P4HA2, PTGES, CHMP4C, TMCO4, PLBD1, EML6, UBE2Q2, PLP2, CFAP263, STOM, PYGL, SEMA3C, TDRD7, ANKRD18A, HS6ST2, FAS, MORC4, PUS7L, SH3KBP1, DYNLT3, BMP7, RAB9A, KHDRBS3, HOXC10, SSH2, ITPR1, PLEKHF2, ADD2, SPRYD3, HSF2, LAMC3, CFHR1, TUBB2A, DENND1B, DEF6, TMEM51, MYORG, RAB27A, LDOC1, FAM20C, LRRCC1, MMP12, GUCY1B1, ARRDC2, DUSP6, IMPDH1, TMEM79, KLF7, ANGPT1, ALPL, CRACR2B, CTNND1, SFXN3, ADISSP, CBLN2, DMKN, MAP3K5, OGFRL1, TMEM98, CD70, PTPN3, TMEM26, KCNC4, WLS, PRPH2, NPAS2, KDELR3, NSMAF, IGFBP4, SLC9A7, IRAK4, MCUB, KCNG3, KCNH3, CSPG5, NBL1, SNX16, RASSF2, CTSA, EPHB2, ZC3H12C, DBNDD2, ARG2, SEPTIN3, DYNC2H1, TTYH2, VDR, AGO2, MAP9, ABRACL, TANK, EPHA6, VASH2, ASPHD2, PODXL2, SMARCD3, VPS16, ADORA2B, SRGAP1, SACS, NECTIN1, ANKRD34B, SLC35E4, ACTR5, MFSD2A, TNFRSF21, PTPN6, POU1F1, LPAR3, NAAA, GPR176, MOK, SUGCT, NFIB, SLC4A11, DTX4, NIBAN1, DDRGK1, SMAGP, EGR2, ATP1B1, FILIP1, BOP1, PAPPA, DOK6, GLDC, KIF7, ADGRB1, EPHA8, CXADR, SGMS2, FBN1, ZYG11A, CISH, CXCL16, HECA, PERP, TYRP1, TMEM52, SCD5, KANK1, GRIN2B, FABP5, HPCAL4, HSPA4L, TSPAN13, GALC, PPIC, FGF10, UNC13C, TBR1, SDK2, DCAF4, AHNAK, ERBB3, PCOLCE2, IL27RA, PAPSS2, TDRD3, PTGER3, CABYR, ANTXR1, RNF125, ETS2, TAGLN2, SPCS3, CCNE2, SOX7, SIRT1, MMP10, AOPEP, STEAP3, ITPR3, MAP3K6, MEOX2, VEGFC, CAMK4, EOMES, GJA3, LRATD2, BMAL2, AKAP19, GGH, RTKN2, CDC25B, ARL4A, KCNK6, CACNB4, JAG2, SLC39A11, OSTF1, CCPG1, FAM114A1, SALL1, CYBRD1, ELF4, IL17RD, HTRA1, SPATA13, NR2F2, AZI2, TTC39C, GOLGA1, MTMR11, GPR137B, KLHL29, TOR1B, PDGFC, KIFC2, LMX1B, MATK, C1QL4, ARHGAP26, PREX1, ITPA, WDR72, FSTL3, SYCP2, WASHC5, DPYSL3, PLA2G3, NPTX2, COL27A1, COL11A1, IL6R, AK4, SPHK1, TOP1MT, CACHD1, BACE2, CD36, GASK1B, DOCK5, GRK5, TMX4, CYP27B1, KCNG1, CORO6, SLC24A4, CNNM2, GPRASP2, TPD52, PLIN2, PODXL, TLE1, SSH3, IL1R1, ANKMY2, MMP1, ACSS1, FAM111A, MDFIC, OSGIN2, JAK1, DCLK2, DLK2, CTH, CHST15, COL12A1, STOX2, ZDHHC23, PLK2, CITED2, LARGE2, GPC4, LIPA, ZFP91, TFR2, CDO1, POU6F1, CC2D2A, SLC22A31, PCDH18, ITPR2, SOX8, EGR1, CTSH, FXYD5, COL3A1, PRPS2, FAM111B, HTR1F, MRAP2, ALCAM, MYO6, ANKH, SERINC5, RLIG1, SHISA4, DECR1, MYO5A, HIVEP3, LRRC7, NCOA3, CRYBG3, KIF26A, MDK, ROR2, TP53INP2, ZBTB41, CD55, EEF1A2, AIF1L, MOCOS, GUCY1A1, TMSB4X, PLEKHN1, KCNIP3, ARHGEF3, MCOLN3, MCOLN2, ABHD15, AKAP12, TGFB3, GNAL, ANKRD13B, APOBEC3B, GPD1L, SEL1L3, TMEM64, SLC39A4, CDC50A, KRT18, HIPK2, CLMN, PCDH17, MANEAL, INHBA, ADGRG6, GPRC5B, CNTF, C1D, TXNIP, IGDCC4, CNRIP1, SHTN1, CRIP2, GALNT14, PALM2AKAP2, CPT1A, PRKCA, CABLES1, DUSP9, NUMBL, FDX1, CCDC74A, IGFBP6, ITGA6, CARMIL1, ZNF367, CA12, TBC1D30, LINGO1, HSD3B7, PRKD1, KAZN, CHST11, SLC2A6, GNAI1, PLXND1, TEC, RUNX3, LRRK1, PDGFA, PLAAT3, ATP10A, AMIGO2, TMEM38A, GABRA5, SPAG1, TLE2, PIERCE2, F12, CD9, ZNF704, HERC5, CA13, SYTL2, FERMT1, NNT, LHX6, DKK1, SYPL2, COL23A1, GLMP, NKX2-5, VGLL3, NFATC2, RNF24, PDLIM1, TCIRG1, UNC93B1, FRMD8, SLC4A4, MSRA, NPAS1, MMP3, DNAJC6, SAT1, SMOX, WIF1, RMDN2, SH3RF3, EPB41L4B, MOCS1, CHD5, UBASH3B, SEMA3D, RBMS3, MEIOC, TIMP1, MCC, ATP8B3, ACSL1, WNT10B, MEOX1, MTSS1, DNAJC12, SFMBT2, PTPN21, LPXN, PMAIP1, PPP2R2C, ST3GAL1, NT5C2, RELL1, RTTN, HSPB1, LEMD3, SYN2, FZD8, GABPB2, IGSF9B, NFATC1, NAV1, NTN1
Column: pone.0318740.s004.xlsx-upregulated_Base_Mean_50-Gene_Name

Paper: PMC11892817 (part 3 of 3)
